Gene lists read by software from the paper's tables and supplementary files (Rummagene). Names were converted to human gene symbols, whatever the organism studied; row order is not kept.

Genes (75): NR1I2, XRCC1, RIPOR2, ABCG2, CYP2C8, ABCB1, SLC22A16, PPP2R5D, GSTA1, NAT2, NQO2, PON1, IRS1, ALDH3A1, MDM4, RAC2, TNF, SLCO1B1, MTHFD1, NOS1, ABCC2, BACH1, CBR1, HMMR, MTR, INSR, HLA-C, CYP1B1, CCND1, G6PD, GSTT1, PERP, PIGB, GATA3, GNL3, NOS3, NCF4, AKR1C3, GSTM1, PIK3R2, CYP2C9, CYP2B6, RBX1, ERCC1, ALDH1A1, AGBL4, HLA-B, CUX2, TOP2A, DOK5, NRP2, ERCC2, HLA-A, GSTP1, CCNK, CYP3A4, DROSHA, HLA-DRB1, XPO1, BLMH, AADAC, MAFK, NQO1, BMP7, CYBA, CBR3, ABCC4, FOXO1, RARG, CYP2C19, ATM, NOS2, TP53, ABCC3, GALNT14
Column: fphar-16-1651909.nxml-TABLE_3-Drug

Paper: PMC12521184
